Paper: PMC9975294
Source: Rummagene, which extracts columns of genes from supplementary tables. Genes are given as human symbols even where the study used another organism, and not in the table's order.

Column: mmc5.xlsx-Classify_markers-Markers
Caption: duration was 7.2 years, with a tumor recurrence rate of 7.1% (44/624) (Figure 5A; **Table S4**)  Table S4. Clinical characteristics and classify markers in the 800 PitNETs cohort, related to Figure 5
Genes (8): ID4 CITED1 NTS ENPP1 GATA3 FSHB LRRC4C IGFBP7

Column: mmc3.xlsx-PIT1_I_S100BPosSTEM_common_gene-gene
Caption: myeloid cells, lymphocytes, fibroblasts, and endothelial cells (Figures 1B, S1E, and S2A; STAR Methods; **Table S2**)  Table S2. Cell type and cell state markers, related to Figures 1, 2, 3, and 4
Genes (38): DEPTOR RBMS1 MRPS28 KRTCAP3 MRPS23 TUBB2B SYCE1L TMOD1 AP1M2 RAB25 PHYH KCNN3 MT1E OSBPL1A MRPL21 DNASE2 DNPH1 ZNF385A CA8 LMO4 ERRFI1 CLDN3 ZFHX4 LY6H IDH3B PRRG4 FRG1 ALDH7A1 NUPR2 CFAP68 IRF1 MALSU1 GRHPR CTSH PITX2 NEDD4L PTGR1 LAPTM4B

Column: mmc3.xlsx-PIT1_I_S100BNegSTEM_common_gene-gene
Caption: myeloid cells, lymphocytes, fibroblasts, and endothelial cells (Figures 1B, S1E, and S2A; STAR Methods; **Table S2**)  Table S2. Cell type and cell state markers, related to Figures 1, 2, 3, and 4
Genes (19): RBMS1 DYNLT2B PIERCE1 IRF1 SPAG6 CFAP126 LMO4 CFAP144 OSCP1 PTGR1 SMIM22 DRC12 CTSH MT1E FAM81B DNPH1 RAB25 PRRG4 TSHZ2

Column: mmc3.xlsx-SOMATO_branch-Gene; mmc3.xlsx-SOMATO_branch-gene_short_name
Caption: myeloid cells, lymphocytes, fibroblasts, and endothelial cells (Figures 1B, S1E, and S2A; STAR Methods; **Table S2**)  Table S2. Cell type and cell state markers, related to Figures 1, 2, 3, and 4
Genes (1050): NDUFA3 CCT4 SNRPD1 IFIT1 FBXO2 DDAH1 EIF3H PRRG2 NENF SUB1 SOCS1 PARL PID1 JUNB CA8 PPA1 NPAS4 RPS23 METTL5 HTR1F DHFR MRPL54 NDUFB7 SNX29 COX6C G6PD RPL31 P4HTM CORIN COPZ1 INO80 YPEL4 PCNP PTPRN2 NDUFA5 MTCH1 GAPDH FOXL2 SPOCK1 TMC2 MLLT11 SCN1B EIF4G2 HINT1 SYN1 TMA7 GRIK2 BEX2 NDRG4 PTGES3 TCEAL3 HMGN2 GPC4 TCEAL2 MT1E FIS1 EIF1 HSPA1A SRSF9 TCEAL5 NDUFS8 TPD52 PSMB6 GHITM PKIB PCDHA1 COX5A CDCA7L ARHGEF26 SMIM18 DEPTOR SLC25A4 ATP5ME NFKBIA WWC2 ZCWPW2 ECHS1 CHCHD2 PARK7 CDH12 MLLT1 PACC1 CGA DPP6 RBP1 ABHD14A CNOT8 FOSB RSPH9 YWHAQ UBE2S VPS29 H2AC8 ZNF706 STMN3 GNB3 TKT TCEAL6 CSTB L3MBTL3 ATP5PB DUSP26 CACYBP PSMA2 TXNDC9 GADD45B VAMP2 GPX4 CHEK1 ACTG1 ATP5PF ADGB ACSL4 CELF4 NT5C RBM4B PCMT1 MZT1 JUN TBC1D4 TRAK2 DCTN3 CAPZB GABRA1 CSTF3 PIWIL1 DPYSL3 FBXO10 MRPS18C SNX3 GLRX ABI3BP RPL5 TAS2R30 CDKL4 TMSB10 RGCC ATOX1 CAGE1 YWHAB YWHAH DGKH PNMA1 IER2 HLA-DPB1 ATP5PD HSBP1 NDNF LAMTOR1 SPIN2B IL6R AIP HNRNPC RD3 NME3 SVBP TIRAP RAB4A EIF1B SLC22A17 HMGN3 ALCAM THAP11 SERP2 MRPL33 ZFAND5 LRRC4C CDH2 NDUFB6 NACA TIMP1 TUBA1B SEC61A1 CAPN1 NTM PCP4L1 H3-3A OAZ2 ALDH9A1 HACD4 NDUFB2 DTD1 FILIP1 RORB RPS6KL1 FAH CD200 GSTM3 CCDC85B CHGB RTN4 IFT22 C1QBP DDT LY6H ACOT7 PPIL1 HSP90AA1 BBLN PRDX1 PGK1 STAT3 CDKN2A REPS1 MRFAP1 CADM1 COX6B1 RHBDD2 TMEM176A EBF3 MED21 PITX1 ACTR6 CAMK4 GLOD4 EIF5 RPL7A NT5C3A EGF EMP2 C5 FAT3 USP2 RTP3 MGLL FGF14 MT1F ROMO1 PPP1R9B C2CD4A COX6A1 RPAIN SAP18 ASIC4 DLK1 UQCRB UTRN SERPINB1 SORCS2 MRLN OR7A5 SRP14 LDHA RGS10 RGS2 GALNT14 VKORC1 GTF2A2 MLF1 PARM1 PFKP TMEM14B PLAGL1 LSM3 C2orf80 ENPP1 ADGRB3 GADD45GIP1 CSNK2B TUBB RCN1 PNMT NDFIP1 PTRHD1 IGSF8 TLE4 ARF5 PCP4 CPVL SCGN LRPAP1 NTRK2 ST6GALNAC5 REEP5 PPP2R1A CYC1 BASP1 BICDL1 SUCLA2 NDUFA1 SDHB CAPZA2 CALCOCO2 SNAP25 HAGH DEPP1 RPS25 OCIAD2 PIN1 MRPL51 EZR PRKG1 VWA5A LETMD1 HLA-B ELAVL4 NDUFB4 TRPV3 ATP5IF1 PSME1 RPS13 FBXL5 HLA-E TPPP3 TSG101 SUMO1 ST13 TSEN34 PIK3IP1 DYNLRB1 SOD1 COX7B IFT57 MDH1 SIX6 GADD45A MAP3K21 RSPH1 TSTD1 PDCD5 CACNA2D1 NBL1 FAM161A PRDX2 SULF2 PPA2 PEBP1 BCAT1 WFDC2 GFOD1 MATN2 LDHB KLF10 ZCRB1 ATP6V0E1 STX12 TMEM190 TCEAL8 COPE CHMP5 ADARB2 RDH10 PSMA4 TPI1 NME4 RALYL POMP SNRPD2 COX14 RAB3A LSM4 IMPA2 SNTG2 MT-CO1 PSMB5 CITED1 ATP6V1D NR4A2 KIF5B S100A6 CAMTA1 PEA15 RPGR SPMIP1 TIPARP FCGRT NBPF26 POLR1E APOL2 ELF4 PLD3 MAOB CYP26B1 CARHSP1 SRP9 SORD TMT1A CLTCL1 DOCK4 POLD2 DIO2 SF3B6 DHX29 LIMD2 ATCAY CALM3 GH2 CYSTM1 RPS27A GNB2 LGALS3 RTN1 PFKM NCBP2 GHRHR GATA3 RPS3A AP3B1 PPP1R15B C6orf118 ENO2 STOML2 ATP6V1E1 KAT8 DNAJC19 ITM2A FKBP5 PKM IGFBP7 OPTN MRPS21 GNAS SLIT3 SELENOW TSN MZT2B ARRDC2 RAB2A GNG3 HIGD1A ARC NUDC ANXA6 SELENOP ATP6V1F MGARP FKBP10 POLR2F NR4A1 GSS LAPTM4B KCNMB2 OBSL1 KCND3 H3-3B NOL3 RPL41 TMEM128 B4GAT1 BBOX1 SEC62 CBLN1 TPBG CFAP95 AP2M1 EGR3 TMCO1 SMIM14 SCOC EIF4A2 SIGIRR EIPR1 BTF3 HNRNPDL UBC SNAPC3 P4HA2 POU1F1 PFDN1 TMBIM4 ITM2C NCOR2 KCNN2 ITFG1 NECTIN3 TMEM179B MDH2 PDE3B CPLX3 COQ8B CMBL RPL15 ZNF385A CNTN1 ELOB TRPM3 CFL1 NDUFAB1 LAMTOR2 SNRPC DRAP1 SKIL GATA2 NDUFA2 ATP5F1A PCBD1 SNRPG C12orf60 PLD2 CHGA SYCE1L FOXP4 UCHL1 APBA2 FAM174A CRB2 PROK2 TMEM141 CLDN7 ATP5F1B ARF3 ANGPT1 CDK2AP2 DNASE2 GDI1 STMN1 FAM131C ADAM23 GSTP1 EOLA1 GRID2 SCG3 TAGLN3 CPT1C GJD2 PDE2A ARL6IP5 SERF2 PTPRK RAB5C MRPL52 COX4I1 ETHE1 PCSK1N FBXO32 TUBA1A MCTP1 GSTA4 NDUFS4 SKP1 ZBED11 PSMD7 NPM1 CKB MOCS2 ISL1 RPL23A GET3 MAGED2 PSMC6 ABRAXAS1 C1orf54 SLC4A4 FHL1 PAK3 ATP5MK TACC3 SMIM26 ANKRD29 RPS3 APLP1 ZNF491 PSMA7 PPP1R1B PSIP1 MYL12B RPS18 TMEM243 GPHRA WDR83OS DIRAS3 GGPS1 CMSS1 RPL10 FXYD1 KLC2 SDC1 NDUFV2 DAPL1 POLR2J SORCS3 SMIM10L1 MAPK8IP1 IP6K2 RHBDL1 VMA22 CIRBP DBP EEF1A1 MAP1B HES6 SEZ6L2 GABARAPL2 RPL11 KCNB1 MYL6 TSHZ2 UBL5 EPCAM NICOL1 SHC3 HSPA2 ATP6AP1 GNB1L SLC37A3 TBCB MEF2C SOCS3 BHLHE40 KCNIP4 SCD RBX1 EID1 COX8A DUT MIDN HLA-F THOC7 NDUFB9 DSP UQCRC1 FOS EGR1 GABRB2 BRK1 HNRNPM COX17 RTN3 TECR RWDD4 ITM2B JUP PDLIM4 CADPS DNAJC8 KHDRBS3 SLC10A4 ACYP1 BMERB1 TOMM7 BTF3L4 NSG1 SBDS NRXN1 COL6A6 NRXN3 NDUFB3 NDUFB1 MDK NDUFC2 FUNDC1 RPSA ENO1 SAMM50 ARL1 PPP1R7 PNMA3 GSTO1 ACP1 APIP DNAJC7 SCG5 RBP4 ASB4 NDUFB10 PPP2CB DUSP1 POLB COX7A1 CMC2 TTLL6 LGALS3BP NAPRT NPDC1 NNAT HPRT1 PYURF NSG2 OGDHL IRF1 PPM1G APOL6 MCL1 LAPTM4A SYT1 DIAPH2 OAZ1 SH3BP5 RPS17 COTL1 GCSH HDHD2 ID3 MGST3 SSB RASD1 CFAP36 CANX CALM1 DPYSL4 PTN SH3BGRL DDX5 FAM162A ORAI3 RPS5 CTSH SEM1 TMEM35A ID2 MBD4 YBX3 PIK3R1 DYNLL1 UQCRFS1 NELL2 NAA38 TENT5A NDUFB8 EGR2 DES HSPE1 DRD2 MTHFS RSF1 MOAP1 SNRPB SORL1 CLIC1 POLR2L GH1 XKR9 FOSL2 NAPB ME3 TM2D1 HACD3 ARHGAP36 CRIP2 FXYD3 ZNRF2 ZFP36 COASY SPATS2L UBE2L3 CHCHD6 OTOS ATP5MG LYPD1 TMEM59 CALY RPL30 BET1 CNBP KCNQ2 KCNQ3 CHST8 ARL5B TMEM50B PYGL REC8 QDPR CCNL1 COX6A2 ISCU ELN NET1 SLC32A1 XRCC5 DAZAP1 ATRAID KTN1 RPS21 ATP5F1C LRRN3 TCEAL4 ATP1B1 BEX1 ESD PITX2 RBBP7 LAMP5 TP53I3 ROGDI NDUFA12 MAGEH1 MORF4L2 NDUFS3 ELOC VDAC2 SSR4 NDUFB11 HEPACAM2 CAPSL JAKMIP1 WDR54 BHMT2 FGF13 GLT8D2 SYNE2 NRF1 ABCC8 FAM81B TMOD1 CCND1 DBR1 RTL8C TMEM14A MLF2 PHACTR2 PLA2G7 UQCR10 SF3B4 HCFC1R1 PCOLCE2 PAX6 SERGEF HIKESHI RPS15 SMIM11 LITAF SPINT2 FTH1 RPS7 EMC4 SAMD11 UQCR11 RPL9 HSPA8 SCG2 HECTD4 FIBP NCBP2AS2 KCND2 SCP2 FNDC9 PTMA LRRC2 GPNMB SEZ6 PEG3 BTG2 NWD1 JUND NUCB2 MACROH2A1 LRP1B MT-ND1 NT5DC2 SUSD3 KATNA1 NEDD8 FOXO1 TXNL1 GALM TMEM216 PFKFB2 ANKRD33B NDUFA11 MIEN1 BRD3OS ZNF428 WSB1 BEX3 CBR1 CSDE1 VPS28 CCDC3 AKAP12 PCSK1 PTPN5 DKK2 PEX7 NPNT RPS15A MT-CO3 RPL37A THYN1 RHOQ METTL9 NDUFC1 SPCS1 MAGED1 PIGF SNRPN HSP90AB1 C12orf56 EPHB1 SSBP1 SARAF COX7A2 STUM CFAP300 TLCD1 EYA1 TMEM196 LTAP1 SELENOM ALDH1A1 APP PTMS HEBP1 PIM1 LGMN DUSP2 DTNA F12 TMEM8B HNRNPK ABLIM1 PBXIP1 CNIH1 NDUFAF3 RAB7A MT-ND3 SERBP1 KCNA5 TMEM59L CPLX2 DCC CNN3 ACTB APBB1 BEX5 NDUFA13 PSMB1 POMC TSC22D1 ATP1B3 SOCS2 PPIA TFEB ECH1 C1QTNF4 ANTXR2 ARL6IP1 ATP5MC3 UBB UBE2N SYT7 HIF3A RPS27 C1orf115 TSPO PDE8B EMC3 FAM107A FAIM2 NLRP1 PITHD1 MCFD2 PPT1 COQ4 PSMA1 CISD1 HAL GREB1L CDKN1A CTTNBP2 GNAI1 TMEM9B RHOA AKAP13 CALD1 GADD45G RPP25 H2AZ1 SMIM7 CYP27C1 SNRPE CLXN SNCG MICOS10 ARLN PCCB RPL26 NOXO1 TUFM HBQ1 SMARCD3 ATP1B2 CTSF SNRNP40 CETN2 PAIP2 NKX2-2 HTATSF1 LGALS8 RPS26 IFI27L2 SOX4 CLCNKA NFU1 ARPC1A GABRG2 MRPS28 TXN SCN3B CD79B TXNDC11 ATP6V1G1 MT3 ATP6AP2 RAN NHP2 PFKFB3 UQCRH INPP5J CALM2 LTV1 CWC15 RPL23 YWHAE CADM2 SOX5 NEFH RBMS1 FAT4 TPST1 ATP5MF KCTD21 LHX3 VPS25 RYR2 CPE MB CCDC160 DCUN1D3 APOL3 CRYZ JPH4 ARB2A BEX4 SUMO2 MAPK13 CUTA PRKD3 PPP2R2C PRL NLRX1 SRI PCDH9 CLU MAPRE3 PLOD2 AP1S2 SERTAD3 ASH2L PPIC EDIL3 NXPH1 COX7C NDN MT1X ERRFI1 NSA2 UQCRQ PSME2 SLC20A2 MT-ND6

Column: mmc3.xlsx-Top_regulon-Regulon
Caption: myeloid cells, lymphocytes, fibroblasts, and endothelial cells (Figures 1B, S1E, and S2A; STAR Methods; **Table S2**)  Table S2. Cell type and cell state markers, related to Figures 1, 2, 3, and 4
Genes (98): VSX2 FOXI1 TBX3 NEUROD1 FOXP1 NR0B1 SOX11 ZNF189 MYOD1 TFDP2 FOXA2 ONECUT1 FOXP2 NFIX ZBTB7B HOXB9 HOXA13 LHX9 SIX2 FOXK1 VAX2 TFCP2L1 SALL2 TEAD3 GLI2 MZF1 HIVEP2 ZIC2 ETV4 PAX6 GATA2 KLF2 RARA LMX1A GSX2 TBX19 RFXANK NR2F6 RXRG TFAP2A HOXB8 SATB1 SP8 MSX1 TFAP4 ETV2 HOXB2 BHLHE41 LBX1 POU3F2 HOXB3 HOXB7 RORB SETBP1 TFF3 SOX10 ONECUT2 ZNF787 LHX3 HOXB5 FOXG1 BRF2 RXRA SHOX2 KLF10 ARID5A SMAD1 HOXB6 MSX2 VSX1 ARX ETV5 PITX2 WRNIP1 ELF5 GATA3 XRCC4 ZMAT4 KLF8 ZNF467 ETV7 FOXP4 FOXA3 HES6 POU1F1 FOXO1 HOXB4 ZSCAN31 FOXO4 TCF7L1 MEF2C EN1 SPR ASCL1 PAX7 GLI1 MNX1 HOXA5

Column: mmc3.xlsx-Silent_TPIT_velocity_genes-gene
Caption: myeloid cells, lymphocytes, fibroblasts, and endothelial cells (Figures 1B, S1E, and S2A; STAR Methods; **Table S2**)  Table S2. Cell type and cell state markers, related to Figures 1, 2, 3, and 4
Genes (110): TBX19 TSC2 INPP4B PON3 UBC NFIL3 SBNO2 NFKBIA ZNF536 GPM6A C2CD4A BCL6 SCD5 PER3 RHOU ESM1 SLC7A11 CALR CITED1 SLC9B2 COL11A1 SREBF1 CHKA LDLR NEUROD1 ERICH3 KCNK1 GPX3 NAMPT ELL2 LMNA LRRN3 CXXC5 KCNIP1 HLA-E RADX ACSL1 FOS EEF1A2 KLF10 PEG10 HTRA1 BTG2 SKIL PTP4A2 SAMD11 SKAP1 FADS1 SERTAD3 STMN2 SCGN SMARCA1 ETS2 RHOBTB3 DBI NECAB1 H3-3B MKNK2 RPL31 GRK5 OGFRL1 ATF3 FASN FOSB HPN USH1C NR1D2 SERPINB1 PTOV1 FAM13C ACSL3 BHLHE40 KCNJ6 RNF19A TMEM41B CELF4 YBX3 POLR3A MAP3K14 ZNF189 RPL41 EZR FADS2 ATP8A2 GAP43 F3 JUND ID4 UQCRQ SEPTIN11 CDH1 CNKSR3 TIGAR TMOD1 ABCA1 ONECUT2 MCL1 CCND2 INSR PET100 ZNF460 RGS4 ATP5ME ARID5B SLC38A11 GFOD1 MIDN FKBP5 DDIT3 METRN
